Paper: PMC7265313
Source: Rummagene, which extracts columns of genes from supplementary tables. Genes are given as human symbols even where the study used another organism, and not in the table's order.

Column: JCB_201904107_TableS3.xlsx-Supplementary_Table_3_siRNAs-siRNA
Caption: KIF7, and KIF14, we used a 50 nM mix of oligos 1 and 2 (**Table S3**)  lists all siRNA sequences used in this work  Click here for additional data file
Genes (14): CEP164, KIF7, TCHP, LUZP1, KIF14, BORA, AJUBA, TPX2, CCDC92, NEDD9, KIF3A, CIT, TTBK2, CIMAP3
